Paper: PMC5391096
Gene lists read by software from the paper's tables and supplementary files (Rummagene). Names were converted to human gene symbols, whatever the organism studied; row order is not kept.

Column: pone.0175882.s003.txt--providerName; pone.0175882.s003.txt--providerId
Caption: to obtain 31,366 unique SNPs. (C) Flow chart of study design, (detail found in **S1**)  GWAS PD SNPs.2,441 SNPs which disrupt putative binding motifs.(TXT)  Click here for additional data file
Genes (51): ZNF263, JUN, E2F1, TEAD1, REST, PAX5, ZNF281, BARHL2, RFX5, NR2C2, NR3C1, MYC, STAT2, ZEB1, STAT1, HNF4A, GFI1, CEBPB, CTCF, ELK4, GATA1, RUNX1, PRDM1, NFE2, ELF1, BHLHE40, ESR1, RXRA, SREBF1, ESRRA, ETS1, SP1, NRF1, TBP, GATA3, NFKB1, E2F4, EGR1, TAL1, SRF, POU2F2, EBF1, CREB1, ZNF143, SOX2, GTF3A, TCF12, TCF7L2, MAX, HSF1, YY1

Column: pone.0175882.s005.txt--gene_name
Caption: to obtain 31,366 unique SNPs. (C) Flow chart of study design, (detail found in S1–**S3**)  Integrated GWAS and eQTL PD data.795 egenes associated with PD risk with annotations indicating each additional filtering step.(TXT)  Click here for additional data file
Genes (521): SCARB2, BECN1, HDHD2, RAB29, NICN1, NINL, C10orf62, WDR6, QSER1, PRSS53, PAM, MAPK1IP1L, ALKBH5, TVP23B, ART3, IHO1, GDPD4, MICA, UNC13B, BST1, HLA-DQB1, BAG6, HLA-B, CCDC158, OGFOD2, XDH, ERAP2, RNF5, SREBF1, TYW1B, DBF4B, ZKSCAN4, PKD1L1, ERAP1, GRAMD4, TNFSF13, LSM7, RTF1, SPINK8, HSD17B1, PKDCC, UBXN2A, LGALS9C, LCE3D, MRPS26, ANKRD10, PITPNM2, H3C12, ANKLE2, IGSF9B, NT5C2, SLC26A1, TMA7, VPS33A, NUP42, NAPB, ATP1B2, CYP2D6, GALNS, PRSS3, DBNDD1, CLN8, POLE, CYP11A1, MUC8, NAGLU, USP36, CAMLG, SAT2, CENPC, BTNL2, CEACAM21, ABO, ATF6, MED8, SPTBN5, ACO2, FDFT1, MMRN1, PBX2, P4HTM, CEP295, KAT8, SEMA6D, KANSL1, NLRC4, KLF7, PLEKHH1, TCF19, FANCA, MORN4, CAB39L, MIEF2, HLA-DQA2, DDAH2, INPP5F, PLEKHM1, SUN3, CKAP2, SLC2A13, TMEM175, CCDC90B, VPS16, NT5C3B, ATP5MC2, RPAP1, POMZP3, IL1R2, IMP3, AS3MT, CHRNB1, KPLCE, HLA-DQA1, SPPL2B, MT1G, CEP152, THG1L, AGER, LDLRAD1, DEPDC1B, SCCPDH, UBE2R2, L3MBTL2, TWF2, TRAPPC2L, TRIM72, NUCKS1, LCE3E, LY6G5C, STAP1, CELSR3, CD38, ERMP1, NSF, CHFR, IP6K2, FAM228A, LRP8, ARIH2, TUBB, MECR, VAMP4, OR2B8, ALDH18A1, CYP17A1, PYGB, ZNF668, FOLH1, GPNMB, FAM47E-STBD1, RPRML, LLGL1, C7orf57, LAMP3, BCKDK, CYTH1, LRRK2, GCH1, HLA-DPB1, MCF2L2, MT1X, PKNOX1, KMT5A, PROZ, ISLR, ACVR2A, CHIA, SH3GL2, ZSCAN31, GOLGA3, IFT54, TXNDC15, PROM1, TUBG2, WNT3, KATNAL2, CDK2AP1, LCE4A, WBP1L, C18orf63, DRG2, DCAF16, SENP3, TYRO3, CCDC71, MAPT, SKIC2, MAPRE2, ZNF589, LTBP1, B3GALNT1, KCNIP3, CTC1, VARS2, HK1, DGKQ, KLHL7, TAP1, MCM6, CCHCR1, GJC1, TMEM39A, CLK3, AP2M1, AMT, NEK5, KLHDC8B, DCAF12, CYP21A2, NUDT2, LRRC37A, FXR2, VPS8, FAM194C, NEK1, FAM47E, EVI5, SNCA, ARHGAP22, UBXN4, LNPK, ZNF518A, MRPL28, SLC26A7, LY6G6C, ARL17B, FBXO3, AAK1, WDR4, ABCF3, LRRC37A2, AXIN1, ZBED11, IBA57, CCAR2, SAR1B, CHADL, SPPL2C, WNT9B, TFPI, PPCDC, STK39, ZFYVE16, PPIP5K2, ATF6B, C4A, NDUFAF3, BTN2A2, OBP2B, GIN1, PFN4, MICB, MEI1, LCE3A, SH3RF1, SP1, ALOX15B, GZF1, FMNL1, ZP3, PROM2, LTBR, IDUA, CPLX1, PSMB8, FFAR4, TPM1, PGS1, PFKFB4, PSMC3IP, UPP1, GALC, TMEM163, ELOVL7, HLA-DQB2, FBXL5, XKR6, RUFY3, CCDC43, UPK3B, MYO15A, WDHD1, PCGF3, MUC22, ABCB9, ITGAX, ZSCAN9, SND1, PYDC1, RDH10, TAFA2, MRPL55, ULK3, THBS3, FAM151B, FRA10AC1, VPS36, KIFBP, MCCC1, FBXO34, COL5A2, ZNF165, C14orf39, DRC3, CBS, RHOA, TAP2, H2BC12, FGFRL1, UVSSA, SLC41A1, DHCR7, CTSB, ORC4, CDC25A, C4B, TMEM106C, CNTNAP1, TUBG1, WBP2NL, KCNIP2, CCNT2, PRR13, TEKT4, TMEM102, DALRD3, MAEA, MAP3K12, PM20D1, CCDC69, ZNF391, SPATA2, ARL17A, LRRC4, NDUFV3, COL13A1, VKORC1, RPS27L, H4C11, ARHGAP27, METTL13, CLDN23, NEIL2, TOM1L2, DVL3, ZNF615, GOSR2, KYAT3, RNF40, ANO5, PRRT1, RNPS1, ITPA, NUP54, ANTXR2, ABHD12, HLA-DRB5, ATP7B, GPR65, LCE1D, ERVH48-1, ASB1, LCE3C, ATG14, SYNGAP1, SOCS4, ATPAF2, IQGAP2, LCE1E, OXGR1, NCKIPSD, MAP4, PRSS16, LRRC69, SPTSSB, L3MBTL4, HYI, EFTUD2, FAM219B, BTN3A1, FGF11, ABT1, DDRGK1, PSMB9, ARF5, MFHAS1, SLC68A1, DTX2, TCF12, DSG3, QRICH1, NME4, USP15, GRK1, SHBG, BIN3, HLA-DOB, ARL3, TOP3A, DHFR, PRAG1, PRDM15, TNFSF12, EVPLL, TEF, PLA2G4B, HLA-DRA, SUGT1, CYP1A1, SFTA2, SLC35G6, ZSCAN23, PRSS36, DDX39B, PSORS1C2, OR56B4, HSD3B7, SRSF5, SPAST, ZC3H7B, SLC30A6, ZNF337, NAAA, SCAMP2, NOTCH4, PGAP6, STX4, TIAL1, NDUFAF1, BANK1, SCAMP5, EPB41, DARS1, MPI, SACM1L, UBL7, DECR2, ARL6IP4, SHMT1, GPX1, ZNF432, ITGA8, MED13, GRN, ZRANB3, LZTS3, ZBTB4, DTNB, CST11, FBRSL1, SCNN1A, CACNA1B, CLVS2, CSTL1, MYO1H, APH1B, ZNF841, RTN1, CFAP119, DIPK1A, HOGA1, GBA1, MAP3K19, SFXN2, NMD3, HS3ST6, CREM, SSBP4, MPHOSPH9, DIAPH1, CRHR1, ZNF322, SERPINI1, LGALS3, PSORS1C1, CAST, HLA-C, C2, RAB30, OBSCN, CNGA4, TMEM229B, NME6, BIRC6, PPM1A, GFPT2, FAM167A, LRCOL1, HLA-DRB1, SLC45A3, FLOT1, GMFB, HIP1R, ITPKA, MT1A, BAG3, TSBP1, BLK, ATRIP, GAK, POU5F1, PAK1, LEKR1, ANKRD42, NAALAD2, ZKSCAN3, TMEM107, IGSF11, SLC9A8, LTK, STX1B, CCKBR, SHISA4, C8orf58, CYB5A, HCN3, RIC1, LACTB, ERI1, RBP4, GSK3B
